Paper: PMC10081281
Gene lists read by software from the paper's tables and supplementary files (Rummagene). Names were converted to human gene symbols, whatever the organism studied; row order is not kept.

Column: media-3.xlsx-E420K_down-id
Caption: Protein Kinase C (PKC)-dependent phosphorylation sites in both the E198K and E420K variant cells (**Supplemental Table 4**)
Genes (19): MAPK9, CDK7, PAK1, PRKCB, CDK1, ATM, RPS6KA3, CDK5, PAK4, MAPK8, TTK, CDC42BPG, PRKCA, MAPK3, CDK4, HIPK2, CDK2, CAMK2A, MAPK10

Column: media-3.xlsx-E420K_up-id
Caption: Protein Kinase C (PKC)-dependent phosphorylation sites in both the E198K and E420K variant cells (**Supplemental Table 4**)
Genes (33): PRKAA1, TLK2, HIPK2, CAMK2A, CDK1, MAPK3, PAK1, SGK1, MAP2K1, DAPK1, ATM, GRK2, PAK2, PRKCB, PRKAA2, PRKDC, NEK2, PRKCG, TLK1, TTK, MAPK9, CLK1, MAPK1, PAK3, GRK4, PRKCA, MAPK13, MAP2K6, CDK5, RPS6KA1, ATR, CDK2, PKD1

Column: media-3.xlsx-E198K_down-id
Caption: Protein Kinase C (PKC)-dependent phosphorylation sites in both the E198K and E420K variant cells (**Supplemental Table 4**)
Genes (7): CDC42BPG, MAPK3, PAK1, PRKCB, NLK, CLK1, MAPK1

Column: media-3.xlsx-E198K_up-id
Caption: Protein Kinase C (PKC)-dependent phosphorylation sites in both the E198K and E420K variant cells (**Supplemental Table 4**)
Genes (20): CLK1, PRKDC, CILK1, ATM, PRKAA1, CAMK2A, PRKCB, PRKCA, MAPK3, MAP2K6, PAK2, PKD1, PRKAA2, RPS6KA1, PRKCG, HIPK2, CDK1, TTK, NEK2, ATR
